Source: Rummagene, which extracts columns of genes from supplementary tables. Genes are given as human symbols even where the study used another organism, and not in the table's order.

Genes (6): ACTB, B2M, EEF1A1, GAPDH, P2RX7, P2RY11
Column: fimmu-09-01159.nxml--Target_gene

Paper: PMC6002484
